Paper: PMC10234180
Source: Rummagene, which extracts columns of genes from supplementary tables. Genes are given as human symbols even where the study used another organism, and not in the table's order.

Column: CLT2-13-e12252-s001.docx-3-Target_2
Caption: 2022. The search string comprised fungal, allergy, respiratory and epithelial/macrophage search terms (Supporting Information **S1**)  Supporting Information S1  Click here for additional data file
Genes (27): ADAM17 CCL5 ERN1 HSPG2 IL17RA IL21 IRF3 KIF3A MAPK8 MMP9 NGF NTF4 PDIA6 PTPN11 RAF1 RGS4 SERPINB3 SMAD4 TAS2R8 TFF2 TIRAP TMPRSS2 TREM1 UCP2 USF1 USF2 VEGFA
